Gene lists read by software from the paper's tables and supplementary files (Rummagene). Names were converted to human gene symbols, whatever the organism studied; row order is not kept.

Genes (212): FAAP20 RIPK1 RASA3 MAPK14 CLUH ACSF3 MEOX1 FPGS COL4A3 CASC3 SOX5 SLC2A3 XXYLT1 CCDC124 PLPP2 ARC NTRK2 MED24 ERC1 CREB1 CPN2 DCAF12L2 PEX11G FAM13A ABCA2 SLC7A10 CHID1 SYNDIG1 RBPJL PPP1R35 DENND3 DCTPP1 CDH20 BAIAP2 ZNF407 ZCCHC24 MON1B ANO7 KRT5 PDZRN3 E2F3 GABBR2 ALOX12 C12orf56 PADI2 NSD2 LEP PTPN2 NINJ1 TTC34 MDM2 KCNK3 KRT83 RALGDS PGGHG COL4A2 ZCCHC2 PTGIR ROBO3 SCAMP4 MVB12B HRH2 RAI1 DGCR8 BRF1 HDLBP ABLIM1 PCP4 RGS12 KLHDC4 TOP1MT SHC2 CBARP GUCA1C CPNE5 SF3B1 DOCK4 ADAMTSL1 MEGF8 B4GALNT3 C2CD2 PPP1R13L BARHL1 PHACTR2 CSNK1D MPND CHST8 ZNF354A SRL SART1 TRAPPC6A TNRC6A LZTS3 B4GALNT2 CHD8 HIP1 CEP44 DNAJC11 PAX2 PPP2R5C FHL2 SYNE3 ANKRD13D TSC2 AGPAT4 NRXN2 SNX29 CARHSP1 SHARPIN FURIN TG ASPG MB TBC1D14 ADD1 TP53 DPP6 INPP5A TESC PLCG2 CAPN15 GJB5 DUSP22 MCUB ARMC1 SKIDA1 UGGT1 RP1L1 CTU1 PPARGC1B SGSH ANKS1B PCDHA8 EXOC3L2 MSRB1 STX2 CDCA4 NTN3 ATCAY CNTLN ATF2 DMRT3 SYTL1 CERK CEBPA MTERF4 MTA1 PITRM1 IKBKB WNT7B VIPR2 TET2 NCLN SETDB1 ARFGAP1 GAL3ST1 DIS3L2 ERCC6L COX4I2 SKI IRX2 ZNF212 LRRFIP1 KCNG2 FADD MSH6 TUBGCP2 RAB11FIP4 CASZ1 ARRB1 ESRRG RAB27A SELENOW TNFRSF4 HDAC4 TH LLGL2 EGLN1 CKMT2 MUC5AC CCDC154 NBEAL2 EPS8L1 HIF1AN TRIM59 FGFRL1 KIF9 TOLLIP OSBPL6 DUS3L SMURF2 FAM20C CAMP AMZ1 DOT1L BEND7 TNFRSF18 DISP3 TIMM13 SHANK1 TGFB1 BAHCC1 COPZ1 CLEC4C TRIM29 BCAR1 ST7L LMF1 MYOF ATP2A3 ERGIC1 NLRP11
Column: NIHMS1730557-supplement-1.docx-0-Gene_symbol
Caption: These hypermethylated regions mapped to the transcription start site (TSS) of 218 unique genes (**Supplementary Table S1**)

Paper: PMC8421055
